Paper: PMC3856317
Gene lists read by software from the paper's tables and supplementary files (Rummagene). Names were converted to human gene symbols, whatever the organism studied; row order is not kept.

Column: nihms429070.nxml--Gene
Caption: the hiPSC lines analyzed, leading to an average of 5 coding mutations per line (**Table 1**)  List of protein-coding mutations in hiPSC linesLY6G6FLRRC67OR4A15ANKRD10FAIM3FTMTKCNH5ZFYVE16SMARCC2LRP2NRP1XYLT1DCHS2RBM16DOCK8CHRDL1C19orf45CLSPNPBXIP1GALNT13MEGF10SAMD3CSGALNACT2TRAF6STXBP4HSPB6PREX1BRWD1MSL3MACF1NCSTNKCNK1APOBUGT1A8SLC27A6MSR1LHX2MDGA2THBS1ATP2B3
Genes (40): ANKRD10 APOB ATP2B3 BRWD1 CHRDL1 CLSPN CSGALNACT2 DCHS2 DOCK8 FCMR FTMT GALNT13 HSPB6 KCNH5 KCNK1 LHX2 LRP2 LY6G6F MACF1 MDGA2 MEGF10 MSL3 MSR1 NCSTN NRP1 OR4A15 PBXIP1 PPP1R42 PREX1 SAMD3 SAXO5 SCAF8 SLC27A6 SMARCC2 STXBP4 THBS1 TRAF6 UGT1A8 XYLT1 ZFYVE16
